Paper: PMC8369687
Gene lists read by software from the paper's tables and supplementary files (Rummagene). Names were converted to human gene symbols, whatever the organism studied; row order is not kept.

Column: 12885_2021_Article_8658.nxml--Cellular_Factors
Caption: 6. According to the results obtained, the level of inflammation-related factors including NF-κB, TNF-α, IL-1**7**  Spearman’s correlation coefficient between the cellular factors with the HPV and EBV genesNF-κBTNF-αIL-1IL-6IL-8IL-11IL-17VEGFTGF-βRbP53SurvivinBcl-2ROSRNSCD44TWISTE-cadN-cadPTPN13SLUG
Genes (12): IL11, SNAI2, PTPN13, BCL2, ROS1, TWIST1, IL1B, IL6, CD44, VEGFA, FAM20C, TP53

Column: 12885_2021_Article_8658.nxml--Unnamed_0
Genes (13): IL6, SNAI2, BCL2, FAM20C, IL1B, ROS1, IL17A, PTPN13, VEGFA, TP53, IL11, TWIST1, CD44
